Paper: PMC6550379
Source: Rummagene, which extracts columns of genes from supplementary tables. Genes are given as human symbols even where the study used another organism, and not in the table's order.

Column: pone.0217105.s007.xlsx-SCLC_LCNEC_Charact_Proteins-Unnamed_2
Caption: SMARCA4, SMARCA2, TOP2B, MSH2, MSH6, MCM2 to MCM7 etc. with their relatively different expressions. (**S2 File**)  Proteins expressed characteristically in SCLC and LCNEC.(XLSX)  Click here for additional data file
Genes (94): MAPK1 PRKDC CHD4 MCM3 BAX CKMT1A DYNC1H1 RAD21 SH3GLB2 MCM6 MAP1B PML CDC42 RAD23B BCLAF1 HDAC2 SMARCA2 ADAR TFRC MSH2 CDKN2C HK1 PRKAR1A PRPF19 PCNA CDK1 PRKRA DCTN2 TRIM28 DTX3L HDAC1 PRKAR2A DYNLL1 EPB41L3 CRKL CDK4 DDB1 EIF2AK2 UBE2V2 DTYMK CHGA CTTN CRABP2 MCM2 SMARCA4 RCC2 MDC1 EML2 SMARCA5 MSH6 SMARCC2 HLTF GSPT1 UBE2N NCSTN UBE2L6 PARP1 RPRD1B SCGN PARP9 RCC1 XRCC6 STMN1 MTA2 TOP1 AK1 BUB3 RING1 MAP2K1 DYNLL2 DYNC1LI2 RBBP4 G6PD NUDC MCM4 TOP2B PRKACA PRKAA1 PAXX H2AX HUWE1 RBBP7 CNOT1 DYNC1I2 NUMA1 MCM7 TOP2A PA2G4 MCM5 CDC5L SMARCC1 KCTD12 XRCC5 HAT1

Column: pone.0217105.s005.doc-0-13_darkmagenta_1
Caption: from highly essential (red) to essential (green). The top 20 genes are listed in **S4 Table**  Top 20 genes in network ranked by degree method.(DOC)  Click here for additional data file
Genes (20): POLR2A HNRNPU POLR2E GTF2F2 POLR2H PTBP1 GTF2F1 HNRNPA1 POLR2I POLR2B RBMX POLR2G HNRNPD HNRNPH1 POLR2J POLR2C POLR2F POLR2D POLR2L POLR2K

Column: pone.0217105.s005.doc-0-14_darkred_1
Caption: from highly essential (red) to essential (green). The top 20 genes are listed in **S4 Table**  Top 20 genes in network ranked by degree method.(DOC)  Click here for additional data file
Genes (20): RPLP0 RPL12 RPS12 RPL36 RPL18 RPL10A RPL13A RPS6 RPS14 RPS3 EIF4G1 RPS5 SNRPD2 RPL31 RPL26 RPL8 RPL13 RPS16 RPL7A EIF4E

Column: pone.0217105.s005.doc-0-19_darkgrey_1
Caption: from highly essential (red) to essential (green). The top 20 genes are listed in **S4 Table**  Top 20 genes in network ranked by degree method.(DOC)  Click here for additional data file
Genes (20): SRSF6 SRSF9 U2AF2 BAZ2A HNRNPUL1 RUVBL1 SRSF1 RBBP4 SRSF2 SMARCA1 BAZ1A UBA52 HDAC1 BPTF CAD SMARCA5 SRSF7 SF3A2 HDAC2 SRSF3

Column: pone.0217105.s005.doc-0-23_white_1
Caption: from highly essential (red) to essential (green). The top 20 genes are listed in **S4 Table**  Top 20 genes in network ranked by degree method.(DOC)  Click here for additional data file
Genes (20): EIF3B PRPF19 HNRNPM EIF3C EIF3I EIF3M EIF3G HDAC2 EIF3CL EIF3J EIF3E PCNA EIF3L EIF3D HNRNPA1 EIF3A U2AF2 EIF3K EIF3H EIF3F

Column: pone.0217105.s005.doc-0-27_paleturquoise_1
Caption: from highly essential (red) to essential (green). The top 20 genes are listed in **S4 Table**  Top 20 genes in network ranked by degree method.(DOC)  Click here for additional data file
Genes (20): RPS2 RPL7A RPL18 RPS3 RPL8 RPS13 RPL35 RPS7 RPL29 RPL18A RPL9 RPL10A RPL23A RPL11 RPL36 RPS5 RPL30 RPL17 RPS16 RPS15

Column: pone.0217105.s005.doc-0-30_cyan_1
Caption: from highly essential (red) to essential (green). The top 20 genes are listed in **S4 Table**  Top 20 genes in network ranked by degree method.(DOC)  Click here for additional data file
Genes (20): RPS2 RPS9 RPLP0 RPS23 RPS6 RPS15 RPL18A RPS5 RPS14 RPS16 RPSA RPS3 RPS13 RPS15A RPS18 RPL12 RPS7 RPL10A RPS3A RPS11

Column: pone.0217105.s003.doc-0-Eigengene_No
Caption: between gene significance and module membership. The eigengenes in each module are listed in **S2 Table**  Eigengenes in each module.(DOC)  Click here for additional data file
Genes (17): GET3 COPS5 RRM1 USP39 LSM3 NUMA1 STARD10 RAB3C CSTF2 CPSF2 PRPF8 SEPHS1 HPX CTTN PICK1 HSPA2 AGR3

Column: pone.0217105.s003.doc-0-13_darkmagenta
Caption: between gene significance and module membership. The eigengenes in each module are listed in **S2 Table**  Eigengenes in each module.(DOC)  Click here for additional data file
Genes (17): PRPF3 ARHGEF2 RAB3A UBE2L6 HEXB NONO EDF1 PTBP2 PGM2 CSDE1 API5 ST13 HNRNPUL2 AGL COPA SNRPD1 NAE1

Column: pone.0217105.s003.doc-0-14_darkred
Caption: between gene significance and module membership. The eigengenes in each module are listed in **S2 Table**  Eigengenes in each module.(DOC)  Click here for additional data file
Genes (17): ADSL RPLP1 HARS1 OTUB1 PARP14 DPYSL5 TXN TYMP MATR3 CLTC MAVS SEC23A ADSS2 PTGES2 CPSF7 PRPF19 HNRNPD

Column: pone.0217105.s003.doc-0-19_darkgrey
Caption: between gene significance and module membership. The eigengenes in each module are listed in **S2 Table**  Eigengenes in each module.(DOC)  Click here for additional data file
Genes (16): CHD4 PSMD8 RPL29 NCOA5 HNRNPU RPS15A HADH PGRMC1 MAP2K1 CKMT1A NAA15 TNPO1 THRAP3 ACTG1 APCS GOLM1

Column: pone.0217105.s003.doc-0-23_white
Caption: between gene significance and module membership. The eigengenes in each module are listed in **S2 Table**  Eigengenes in each module.(DOC)  Click here for additional data file
Genes (15): IRF2BPL LAMB1 RPL18A SRRM1 PFDN2 HNRNPK ACTC1 CNOT12 MTDH FUBP1 ACAD9 TRAPPC3 PRRC1 RPL14 ARCN1

Column: pone.0217105.s003.doc-0-27_paleturquoise
Caption: between gene significance and module membership. The eigengenes in each module are listed in **S2 Table**  Eigengenes in each module.(DOC)  Click here for additional data file
Genes (17): ACLY MAT2B EIF4E IMPDH2 TARS1 EXOSC6 IPO7 TAGLN VPS25 IGF2BP2 SNRNP40 AP2B1 TCEA1 POLDIP3 PPT1 H4C1 RANGAP1

Column: pone.0217105.s003.doc-0-30_cyan
Caption: between gene significance and module membership. The eigengenes in each module are listed in **S2 Table**  Eigengenes in each module.(DOC)  Click here for additional data file
Genes (16): HNRNPM SFPQ IARS1 MTHFD2 CNN3 DDX42 TF SMARCE1 ANXA7 RPL18 FUBP3 MAT2A SRSF9 EIF3J RANBP3 PLEC

Column: pone.0217105.s003.doc-0-1
Caption: between gene significance and module membership. The eigengenes in each module are listed in **S2 Table**  Eigengenes in each module.(DOC)  Click here for additional data file
Genes (17): MARCKSL1 PKM DNAJC7 STXBP2 RBMX SMARCA5 ZFR LIG3 RAB3D SF1 DEK HSPG2 CSE1L ALDH18A1 CARS1 RALY EIF3L
